Gene lists read by software from the paper's tables and supplementary files (Rummagene). Names were converted to human gene symbols, whatever the organism studied; row order is not kept.

Genes (14): CD69 CD14 LAMP1 IL13 IL4 CD19 CD8A CD4 IL2 NCAM1 CD40LG CCR7 IL5 IL17A
Column: jvi.01603-23-s0001.docx-1-Target

Paper: PMC11019844
